Paper: PMC6874971
Source: Rummagene, which extracts columns of genes from supplementary tables. Genes are given as human symbols even where the study used another organism, and not in the table's order.

Column: 5074367.f1.doc-0-Gene_symbol
Caption: Supplementary Table: the gene list of the q-PCR array for relevant ROS profiling. Supplementary Figure: dose and time response of NRF2 and NQO1 expression by treatment with NC001-8 in SH-SY5Y-differentiated DAergic neurons. Western blot of NRF2 and NQO1 in DAergic neurons treated with NC001-8 (25, 50, 100, and 200 μM) for 7, 14, and 18 days. Data were normalized to GAPDH and compared to cells with no treatment (n = 3, independent assays)  Click here for additional data file
Genes (60): HSP90AA1 NRF1 MFN2 BAX GCLM GPX2 BAD BCL2L10 TH POLG TFAM PPARGC1A BCL2 PRDX3 GCLC UCP1 DHCR24 BCL2L13 PRDX5 MAP3K5 PRDX2 SLC25A14 BCL2L11 FADD LRPPRC UCP2 GPX3 BID HSPB1 GSR CASP5 APAF1 GPX4 HMOX1 SOD1 TUBB3 BCL10 PRDX1 IKBKB OPA1 BOK PRDX6 DUOX2 CASP8 FAS BIRC2 UCP3 BNIP3 AIP HSPD1 BCL2A1 GPX7 NQO1 BCL2L1 AIFM2 DNM1L PRDX4 PMAIP1 BAK1 MCL1
